Paper: PMC6419344
Source: Rummagene, which extracts columns of genes from supplementary tables. Genes are given as human symbols even where the study used another organism, and not in the table's order.

Column: 12986_2019_Article_345.nxml--Protein_name
Caption: cytoplasmic ribosomal proteins, electron transport chain, and synthesis and degradation of ketone bodies (Fig. **3**)  Differentially expressed proteins involved in the TCA cycle, fatty acid beta-oxidation, and electron transport chainSDHASDHBDLDSUCLG1DLSTFHIDH3ACPT1ACPT2ETFDHACSL1ACADLACSL5SLC25A20ETFAACADSDECR1HADHACPT1BACAD9ECI1CRATNDUFS1ATP5PONDUFV2ATP5PBATP5F1CNDUFA9NDUFV1NDUFA10NDUFA12UQCRC2NDUFS3
Genes (33): ACAD9 ACADL ACADS ACSL1 ACSL5 ATP5F1C ATP5PB ATP5PO CPT1A CPT1B CPT2 CRAT DECR1 DLD DLST ECI1 ETFA ETFDH FH HADHA IDH3A NDUFA10 NDUFA12 NDUFA9 NDUFS1 NDUFS3 NDUFV1 NDUFV2 SDHA SDHB SLC25A20 SUCLG1 UQCRC2
